Paper: PMC3766266 (part 25 of 105)
Gene lists read by software from the paper's tables and supplementary files (Rummagene). Names were converted to human gene symbols, whatever the organism studied; row order is not kept.

Column: 1476-4598-12-70-S6.xlsx-c2_all_v3_1_symbols_7ARACNE_FAe-PFKL
Genes (2021): AADAT, ABAT, ABCA10, ABCA9, ABCB9, ABCD1, ABCE1, ABCF2, ABCF3, ABCG8, ABLIM1, ABR, ACADM, ACAT1, ACAT2, ACBD4, ACD, ACKR3, ACLY, ACOT7, ACP1, ACSL4, ACSS1, ACSS3, ACTB, ACTN1, ACTN3, ACTR3, ACTR6, ACVR2B, ADAM11, ADAM8, ADAMTS1, ADAMTS4, ADCY3, ADCY7, ADCY9, ADGRA3, ADGRG2, ADGRG3, ADGRL1, ADH5, ADH6, ADM, ADM5, ADORA2A, ADRA2A, ADSS2, ADTRP, AEBP1, AEN, AFG2B, AFP, AGBL5, AGL, AGO2, AGPAT3, AGTR1, AHR, AIM2, AK4, AKAP11, AKAP12, AKAP8, AKNA, AKR1B10, AKR1C1, AKR1C2, AKR1E2, AKT1, AKT2, AKT3, ALCAM, ALDH1A3, ALDH6A1, ALDOA, ALDOB, ALOX12, ALOX5AP, AMACR, AMD1, ANGEL2, ANK1, ANKFY1, ANO3, ANP32A, ANXA1, ANXA8L1, AOC3, AOPEP, AP1B1, APAF1, APC, APH1A, API5, APOC3, APOE, APOL1, APP, APPBP2, APPL1, APRT, AQP2, AQP4, AQP5, AQP9, AR, ARAP2, ARCN1, AREG, ARFGAP3, ARG1, ARHGAP1, ARHGAP19, ARHGAP35, ARHGAP4, ARHGEF10L, ARHGEF11, ARHGEF18, ARHGEF2, ARHGEF3, ARID5B, ARL2, ARL2BP, ARL4C, ARMC6, ARNT, ARPC1A, ARPC3, ARPP21, ARRB1, ARSA, ARSG, ARTN, ARVCF, ASAP2, ASB9, ASCL1, ASPH, ASS1, ATF1, ATF3, ATF4, ATG14, ATG2A, ATP1A1, ATP1B1, ATP2A2, ATP2A3, ATP2B1, ATP5F1A, ATP5F1B, ATP5F1D, ATP5MC2, ATP5PD, ATP7A, ATP8A2, ATXN10, ATXN7L3B, AXIN1, AXL, B3GNT3, B3GNT6, B4GALT3, B4GALT6, BAIAP2, BAK1, BAMBI, BANK1, BBC3, BCAR3, BCL10, BCL3, BCL6, BCOR, BDNF, BHLHE41, BICD2, BID, BIRC3, BIRC5, BLK, BLMH, BMPR1B, BORA, BRD3, BRF1, BST2, BTBD8, BTF3, BTF3L4, BTNL3, BUB3, C11orf52, C16orf89, C1QA, C1QBP, C1QC, C1QL3, C1orf115, C3AR1, C4BPB, C5, C5orf34, C8B, C9orf43, CA1, CA12, CACNA1C, CACNA1D, CACNA1E, CACNA1F, CADM1, CADM2, CALCOCO1, CALD1, CALHM2, CALML5, CAMK2B, CAMK2G, CAMK4, CAPG, CAPN2, CAPN5, CASP1, CASP2, CASP6, CASP8, CAT, CAV2, CBFA2T3, CCDC117, CCDC124, CCDC18, CCDC22, CCDC60, CCDC90B, CCL11, CCL2, CCL22, CCL5, CCN2, CCN4, CCN5, CCNA2, CCNB1, CCNB2, CCND1, CCNDBP1, CCNG2, CCNY, CCPG1, CCR7, CCR8, CD14, CD24, CD248, CD27, CD28, CD36, CD3G, CD53, CD55, CD63, CD80, CD81, CD83, CD8B, CD9, CDC16, CDC20, CDC27, CDC34, CDC40, CDC42, CDC42EP1, CDC42EP3, CDC42SE2, CDC50B, CDCA8, CDH1, CDIPT, CDK1, CDK2, CDK2AP1, CDK4, CDKL2, CDKN1A, CDKN2A, CDKN3, CDR2L, CDV3, CDX2, CEACAM6, CEBPA, CEBPD, CENPA, CENPE, CENPN, CENPV, CEP164, CEP70, CER1, CERS6, CES1, CFAP184, CFDP1, CFI, CFLAR, CFP, CHD8, CHD9, CHEK1, CHI3L1, CHID1, CHRM1, CHRNB4, CHST8, CIAO2B, CIDEC, CIRBP, CKAP4, CKMT1B, CKS1B, CLDN15, CLEC1B, CLEC4E, CLN3, CLSTN3, CLTC, CLU, CMAS, CMPK1, CNOT1, CNOT10, CNOT6L, CNPPD1, CNPY3, CNR1, COA1, COL12A1, COL18A1, COL1A1, COL1A2, COL21A1, COL4A2, COL4A4, COL4A5, COL5A1, COL6A1, COL6A2, COL7A1, COMMD5, COPS5, CORO1A, CORO2B, COX5B, COX6C, COX7A2L, COX7B, CPAP, CPSF3, CPT1A, CPT2, CRADD, CRAT, CREB1, CREB3L2, CREB3L4, CRHBP, CRIP1, CRYAB, CRYBB3, CRYM, CSF1R, CSF2RB, CSNK1G2, CSNK2A1, CSPG4, CSRP1, CSTB, CTBP2, CTIF, CTLA4, CTNNBIP1, CTPS1, CTR9, CTSA, CTSC, CTSD, CTSK, CTSL, CTSS, CUEDC1, CUL1, CUL4A, CUX1, CUX2, CXCL11, CXCL12, CXCL2, CXCL3, CXCL8, CXXC5, CYB5R3, CYBA, CYCS, CYP1B1, CYP26A1, CYP26B1, CYP26C1, CYP2A7, CYP2D6, CYP2E1, CYP3A7, CYP4F3, CYP8B1, CYTIP, DAB2IP, DAD1, DAPK1, DAPK2, DAZAP1, DBI, DBN1, DCBLD2, DCPS, DCTN2, DCTN3, DDAH1, DDIT4, DDOST, DDR1, DDT, DDX17, DDX3Y, DDX59, DEFA3, DEFB1, DEFB4B, DEGS1, DELE1, DENND11, DENND2C, DENND2D, DERL1, DES, DGKD, DGKG, DGKZ, DHODH, DHPS, DHRS2, DHRS3, DHX37, DIO3, DKK1, DLG2, DLG3, DLG5, DLL4, DLST, DLX5, DMP1, DMPK, DNA2, DNAJB11, DNAJC16, DNAJC3, DNAJC9, DNM2, DOCK2, DOCK5, DOHH, DOK3, DPCD, DPEP1, DPPA4, DPY19L1, DPYSL2, DRAM2, DRD2, DRD5, DSC1, DSC2, DTL, DTYMK, DUS3L, DUSP1, DUSP10, DUSP14, DUSP4, DUSP5, DUSP9, DUT, DYNC1H1, DYNLT1, E2F1, E2F3, EBI3, EBP, ECE1, ECHDC2, ECHDC3, ECI2, ECM1, EDA, EDIL3, EDNRB, EEA1, EEF1A2, EEF2, EFHD1, EFHD2, EFTUD2, EGLN3, EGR1, EGR2, EGR4, EIF1AX, EIF2AK2, EIF2B2, EIF2B3, EIF3A, EIF5B, EIF6, ELANE, ELAVL4, ELF2, ELF4, ELMO1, ELSPBP1, EMB, EMILIN3, EML3, EMP1, EN1, ENDOD1, ENPP1, ENPP2, ENSA, ENTPD6, EP300, EPB41L1, EPHA1, EPHA2, EPHB3, EPHB4, EPPIN, EPRS1, EPS15, EQTN, ERBB3, ERCC8, ERGIC3, ERO1A, ESR1, ESRRG, ETFDH, ETS1, ETS2, ETV5, EVI2A, EXOC2, EXOC3L4, EXOC4, EXT1, EXTL1, EXTL2, EZH1, EZH2, EZR, F2R, F5, FABP1, FADS3, FAH, FAM107A, FAM114A1, FAM120AOS, FAM13A, FAM234B, FAM3C, FAM86B1, FANCL, FARSB, FAS, FASLG, FASN, FBH1, FBLN1, FBN1, FBN2, FBXL2, FBXO21, FBXO46, FBXW2, FCER1A, FCGR3A, FEM1B, FES, FEZ2, FGD4, FGF1, FGF2, FGFBP1, FGFR2, FGL2, FGR, FHL1, FHL2, FHL3, FILIP1L, FIP1L1, FKBP1A, FKBP5, FKBPL, FLNA, FLOT1, FN1, FOS, FOSB, FOXA2, FOXC2, FOXO1, FOXO3, FPR2, FREM1, FRMD4B, FRMD6, FRY, FSTL1, FTH1, FTL, FUNDC2, FURIN, FXR1, FZD2, FZD8, G6PC3, GAB2, GABARAPL1, GABBR1, GABPB1, GABRA1, GABRA2, GAD2, GADD45A, GADD45B, GADD45G, GAGE12I, GAL, GALK1, GALK2, GALNT1, GALNT13, GALNT2, GALT, GAPDH, GAS7, GATA3, GATA4, GATM, GBE1, GCAT, GCFC2, GCGR, GCLC, GCLM, GCM1, GDF3, GDF5, GDPD5, GEMIN2, GEMIN5, GFER, GFPT2, GGA2, GGA3, GHRHR, GIMAP2, GINS1, GJB5, GLA, GLI4, GLIPR2, GLIS2, GLRA1, GLRX, GLS2, GNA13, GNAI2, GNAZ, GNB1, GNB2, GNB4, GNG2, GNG3, GNL2, GNRH2, GNS, GOLGA4, GOLGA8A, GOLGA8B, GPAT4, GPC5, GPM6A, GPM6B, GPR171, GPR37, GPR37L1, GPRC5A, GPRC5B, GPT2, GPX3, GPX4, GRB14, GRB2, GREB1, GSDMB, GSK3A, GSK3B, GSN, GSR, GSTM1, GSTM2, GSTM3, GTF2E2, GTF3C4, GUCD1, GUCY1A1, GUCY1B1, GXYLT1, GYS1, H1-1, H1-10, H1-2, H1-4, H1-6, H2AB3, H2AC17, H2AC19, H2AC6, H2AC8, H2AJ, H2BC21, H3-3B, H3C1, H3C10, H3C13, H4C12, H4C15, H4C16, HACD3, HADHA, HAMP, HAUS7, HBP1, HCAR3, HCK, HCLS1, HDAC9, HDGF, HEATR1, HELLS, HEPACAM, HERC1, HES5, HGF, HIGD1A, HJURP, HLA-DPB1, HLA-DQA1, HLA-DRB3, HLA-E, HMCN1, HMGA1, HMGA2, HMGB1, HMGCS1, HNRNPA3, HNRNPAB, HNRNPD, HOXB7, HOXC6, HOXC8, HPCA, HPX, HR, HRAS, HS3ST6, HSD17B1, HSFX1, HSP90AA1, HSPA13, HSPA4, HSPB8, HSPD1, HSPH1, HYAL1, ICA1, ICA1L, ICAM1, ICAM3, ICE2, ID1, ID2, ID3, ID4, IDH1, IDH2, IDI1, IER3, IFFO1, IFIH1, IFIT1, IFIT2, IFITM1, IFITM3, IFNA7, IFNAR2, IFNG, IFRD1, IFRD2, IGF2, IGF2BP3, IGFALS, IGFBP2, IGFBP3, IGFBP5, IGFBP7, IGHMBP2, IKBKE, IKZF5, IL10RB, IL11, IL11RA, IL12RB2, IL13RA1, IL15RA, IL16, IL17F, IL17RB, IL17RD, IL18BP, IL18R1, IL1R1, IL1RAP, IL2, IL32, IL3RA, IL4R, IL6, IL6ST, IL7, ILF3, IMMT, IMPA1, IMPDH1, INCENP, INHBA, INKA2, INPP4B, INPP5J, INSL4, IPO7, IPO8, IRF4, IRF6, IRF7, IRF8, IRF9, IRS1, IRS2, IRS4, ISG15, ISYNA1, ITGA2, ITGA3, ITGA4, ITGA5, ITGA6, ITGAM, ITGB1BP1, ITGB2, ITGB4, ITGB5, ITGB7, ITGBL1, ITIH2, ITIH4, ITPK1, JADE3, JAG2, JAK1, JAKMIP3, JAM3, JDP2, JMJD6, JTB, JUN, JUNB, KALRN, KAT2B, KAT5, KAT6A, KBTBD2, KBTBD8, KCNC3, KCNH7, KCNJ15, KCNJ2, KCNJ3, KCNK1, KCNQ1, KCNQ2, KCNU1, KDM3A, KDM4B, KIF20A, KIF20B, KIF22, KIF23, KIF2A, KIFC1, KIR2DL5A, KIT, KITLG, KLF10, KLF13, KLF5, KLF6, KLHL12, KLHL21, KLRC1, KMT2E, KRAS, KRIT1, KRT34, KRT4, KRT7, KRT86, KYNU, L3MBTL1, LACTB, LAMA4, LAMB1, LAMB3, LAMC2, LAMP1, LAPTM5, LASP1, LCMT1, LCN2, LCOR, LDHA, LDLR, LETM1, LFNG, LGALS3, LGALS7, LGALS8, LGALS9, LGR5, LHB, LHCGR, LHFPL6, LHX5, LIG1, LILRB3, LIN28B, LIPC, LLGL2, LMNB2, LMO3, LONP1, LONP2, LOX, LPAR2, LPAR3, LPCAT1, LPCAT3, LPGAT1, LPIN1, LPL, LPXN, LRCH3, LRP8, LRRC27, LRRC3, LRRC47, LRRN1, LSM2, LSM5, LSP1, LTA4H, LTC4S, LTF, LUM, LY86, LYNX1, LYST, MACROH2A1, MAD2L1, MADD, MAG, MAGEA11, MAGT1, MALT1, MAN1C1, MANEAL, MAOA, MAOB, MAP1B, MAP1LC3B, MAP2, MAP2K1, MAP2K2, MAP2K6, MAP3K1, MAP3K11, MAP3K8, MAP7, MAPK1, MAPK10, MAPK12, MAPK3, MAPK6, MAPK7, MAPK8, MAPK8IP3, MAPRE2, MARCKS, MARK4, MATN2, MAX, MB, MCAM, MCCC2, MCM2, MCM5, MCM6, MCM7, MCM8, MCM9, MDM2, MED17, MED22, MEGF10, MEGF9, MELK, MEOX2, METAP1, METTL15, MFGE8, MGAT1, MGMT, MGP, MGRN1, MICALL2, MID2, MIEF1, MIF, MITF, MKLN1, MKRN1, MLC1, MLLT3, MME, MMP1, MMP15, MMP2, MMP3, MMP7, MMRN1, MORF4L2, MPHOSPH6, MPP1, MPP2, MPP4, MRGPRF, MRPL19, MRPL3, MRPL4, MRPL46, MRPL47, MRPS34, MRS2, MS4A1, MS4A7, MSANTD3, MSH3, MSLN, MSN, MSR1, MT-ATP8, MT-CO1, MT1X, MTCL1, MTMR1, MTOR, MTR, MTUS1, MUC3B, MUC4, MVD, MX1, MXD1, MYADM, MYB, MYBL2, MYC, MYCN, MYEF2, MYH9, MYL4, MYL5, MYO1F, MYO7A, MYOC, NAA38, NAAA, NAIP, NAMPT, NAP1L1, NAPG, NBAS, NBN, NBR1, NCAM1, NCAPD2, NCBP1, NCKAP1, NCOA3, NCOR1, NDC80, NDE1, NDNF, NDRG1, NDUFA7, NDUFAB1, NDUFAF3, NDUFAF4, NDUFS1, NEDD4, NEK2, NEK3, NEK6, NEK7, NELFA, NET1, NETO2, NEUROG1, NFAM1, NFAT5, NFATC3, NFKB1, NFKB2, NFKBIA, NFKBIE, NFYB, NGFR, NHP2, NID2, NIF3L1, NINL, NIPAL2, NKIRAS2, NLRP1, NLRP3, NME2, NMT2, NMUR2, NNMT, NOCT, NODAL, NOL4, NOL8, NOTCH1, NOTCH3, NPC2, NPM1, NPY1R, NQO1, NR2E1, NR2F1, NR2F2, NR2F6, NR3C1, NRAS, NREP, NRIP1, NRK, NRP1, NRXN1, NSA2, NT5C2, NTN4, NTSR1, NUCLEOLIN, NUP205, NUP210, NUP214, NUP58, NUP88, NUP98, NXPH2, NXT2, OASL, OAT, ODC1, OGT, OIP5, OLIG2, OPHN1, OR2AG1, OR2T11, OR51S1, ORC1, ORC5, OSBP, OTC, OTUD5, P2RY4, P4HA2, P4HB, PABPC4, PABPN1, PACSIN3, PADI2, PAG1, PAIP1, PALLD, PALMD, PAMR1, PANK3, PAPPA, PAPSS2, PARP1, PARP2, PARP4, PARVG, PAX6, PBK, PBX1, PCBD1, PCDH17, PCDH7, PCGF1, PCGF3, PCK2, PCLAF, PCM1, PCNA, PCSK4, PCYT1A, PDCD10, PDCD2, PDCL, PDE1A, PDE2A, PDE4A, PDE4C, PDHA1, PDIA3, PDIA4, PDIA6, PDK4, PDLIM1, PDLIM5, PDPK1, PDS5A, PDYN, PEG10, PENK, PFDN6, PFN1, PGK1, PGM1, PGM3, PGS1, PHB2, PHKG1, PHLDA1, PHLDB2, PHLPP1, PHOX2B, PI4K2B, PIAS1, PID1, PIGF, PIGY, PIK3C2A, PIK3CA, PIK3R1, PIK3R3, PIK3R5, PIP, PIP5K1B, PITHD1, PIWIL1, PJVK, PKIG, PKM, PKP2, PLA2G10, PLA2G2D, PLAU, PLCB2, PLCB4, PLCD3, PLCD4, PLCG1, PLCG2, PLCXD1, PLEKHA2, PLEKHB2, PLEKHG2, PLIN2, PLOD1, PLP2, PLPP1, PLSCR1, PLXNB1, PNLIP, PNO1, PNPO, PNRC2, POFUT1, POLD1, POLD2, POLDIP2, POLR1D, POLR2C, POLR2E, POLR2K, POLR3G, POTEG, POU3F2, PPARD, PPCS, PPFIA1, PPIAL4A, PPIB, PPIL3, PPP1CB, PPP1R12B, PPP1R3B, PPP1R7, PPP2CB, PPP2R1A, PPP2R1B, PPP2R5C, PPP2R5D, PPP3CB, PRAMEF12, PRC1, PRDX1, PRDX3, PRDX5, PRDX6, PRELID2, PREPL, PRF1, PRIM1, PRKAA2, PRKACA, PRKACG, PRKAG2, PRKAG3, PRKAR2A, PRKAR2B, PRKCA, PRKCB, PRKCD, PRKCQ, PRKDC, PRKG2, PRNP, PROM1, PROS1, PRPF40A, PRPF6, PRR15L, PRR5, PRRC1, PRRC2A, PRRG2, PRSS16, PRSS2, PRSS23, PRTN3, PRUNE1, PSAP, PSEN2, PSMA1, PSMA4, PSMA6, PSMA7, PSMB10, PSMB2, PSMB3, PSMB6, PSMB9, PSMC1, PSMC3, PSMC3IP, PSMC4, PSMD1, PSMD10, PSMD11, PSMD12, PSMD13, PSMD2, PSMD4, PSMD5, PSMD6, PSMD7, PSMD8, PSMD9, PSME1, PSME2, PSME4, PSMF1, PSMG1, PTDSS1, PTEN, PTF1A, PTGER4, PTGES3, PTGS2, PTK2, PTP4A2, PTPN13, PTPN3, PTPRCAP, PTPRF, PTTG1, PTTG2, PUS3, PVR, PXYLP1, QKI, QPRT, QTGAL, QTRT1, RAB11A, RAB11FIP3, RAB1A, RAB25, RAB27A, RAB27B, RAB28, RAB32, RAB3B, RAB6A, RAB8B, RAB9A, RAC1, RAC2, RACGAP1, RAD51AP1, RAD54B, RADX, RAF1, RALY, RANBP2, RAP1B, RAPGEF2, RARA, RARG, RARRES1, RASA1, RASGRF2, RASGRP2, RASGRP4, RASIP1, RASL11B, RASSF6, RBBP7, RBM15B, RBM4, RBMX, RBP4, RBPJ, RBPMS, RBX1, RCAN1, RCE1, RCOR2, RDH5, RECQL, REEP5, REEP6, RELA, RELB, RELN, RETSAT, RFC3, RFC4, RFNG, RFX5, RGN, RGS16, RGS4, RHD, RHOA, RIC3, RICTOR, RIGI, RIMS1, RIOK3, RLIM, RNF128, RNF13, RNF138, RNF144A, RNF144B, RNF168, RNF186, RNF6, ROBO1, ROBO4, ROCK1, ROCK2, RPA1, RPE, RPL15, RPL18, RPL21, RPL22L1, RPL27, RPL29, RPL36, RPL5, RPL6, RPL7, RPL8, RPL9, RPLP0, RPS16, RPS21, RPS24, RPS26, RPS6, RPS6KA3, RPS6KA5, RPS6KB1, RPS7, RPUSD1, RRAGD, RRM1, RRM2, RRP7A, RSAD2, RUNX1, RUNX1T1, RUNX3, RUVBL2, RXRG, S100A10, S100A12, S100A2, S100A4, S100A7, S100B, S1PR5, SACK1A, SAGE1, SAP30, SAP30BP, SAR1A, SARAF, SARNP, SAT1, SATB1, SCAF11, SCAPER, SCARB1, SCARB2, SCARF1, SCG3, SCGB2A2, SCNN1G, SCP2, SCRIB, SDC1, SDC3, SDC4, SDF2, SDHB, SDK1, SEL1L3, SELENBP1, SELL, SELPLG, SEMA3B, SEMA3C, SEMA3G, SENP6, SEPTIN10, SEPTIN6, SEPTIN8, SERINC1, SERPINB11, SERPINB2, SERPINB5, SERPIND1, SERPINE1, SERPING1, SERPINI1, SESTD1, SETD3, SETDB1, SEZ6, SEZ6L2, SF1, SFN, SGCG, SGIP1, SGMS2, SH2D1A, SH2D2A, SH3BGRL2, SH3GL2, SHANK2, SHFL, SHLD2, SI, SIAH1, SIDT1, SIK2, SIL1, SIRPA, SKP1, SLBP, SLC12A5, SLC12A7, SLC17A5, SLC19A1, SLC1A5, SLC22A1, SLC22A7, SLC24A3, SLC25A1, SLC25A10, SLC25A12, SLC25A4, SLC25A40, SLC25A5, SLC27A2, SLC29A1, SLC2A1, SLC2A3, SLC30A10, SLC30A8, SLC36A1, SLC37A4, SLC38A1, SLC39A10, SLC39A6, SLC44A2, SLC48A1, SLC4A2, SLC5A6, SLC66A2, SLC6A14, SLC6A4, SLC6A5, SLC7A10, SLC7A11, SLC7A2, SLC7A5, SLCO3A1, SLCO4A1, SLFN12, SLFN12L, SLIT2, SLIT3, SLN, SLPI, SLURP1, SMAD2, SMAD3, SMAD4, SMAD6, SMAD7, SMAP1, SMARCA4, SMARCB1, SMARCD1, SMARCD2, SMC1A, SMC2, SMG9, SMN1, SMOC1, SMS, SMYD2, SNAI2, SNCA, SNCB, SNRNP70, SNRPA, SNRPE, SNTA1, SNW1, SNX14, SNX3, SNX5, SOBP, SOCS2, SOCS5, SOD1, SOD2, SORBS1, SORBS2, SOX5, SOX9, SPAG5, SPATA33, SPCS1, SPOCK2, SPON2, SPP1, SPRED2, SPRR1A, SPRR2F, SQSTM1, SRC, SRD5A1, SRGAP2C, SRGAP3, SRGN, SRPX, SRRM1, SRSF7, SSB, SSNA1, ST6GALNAC1, ST8SIA1, ST8SIA5, STAB1, STAG2, STAT1, STAT2, STAT5A, STAT5B, STIM1, STK24, STK36, STOX2, STUB1, STX3, STXBP1, STXBP6, SULT1E1, SUMO1, SUPT5H, SUPT7L, SYCP2, SYDE2, SYK, SYNJ2, SYNM, SYT11, SYT13, TAB2, TACR3, TAF13, TAF9, TAL2, TARS1, TAX1BP3, TBC1D1, TBC1D10C, TBC1D5, TBC1D8, TBCC, TBCD, TBL3, TBX3, TCAF1, TCEA1, TCEAL1, TCEAL2, TCF4, TCF7, TCL1A, TCN2, TCP1, TDRD12, TDRP, TEAD4, TEK, TENT5A, TENT5C, TERF1, TERF2IP, TES, TEX264, TEX30, TFAM, TFAP2E, TFDP1, TFDP2, TFDP3, TFF3, TFRC, TGFB1, TGFB2, TGFBI, TGFBR2, TGIF2, TGIF2LY, THBS1, THEMIS2, THRA, THY1, TIGAR, TIMM10, TIMP2, TJP2, TK2, TLCD4, TLE5, TLR1, TLR3, TLR8, TM4SF4, TMED2, TMED7, TMEM109, TMEM121B, TMEM150B, TMEM167A, TMEM176A, TMEM176B, TMEM179B, TMEM184C, TMEM218, TMEM38B, TMEM40, TMEM44, TMEM63A, TMEM70, TMEM97, TMIE, TMOD1, TMPO, TMPRSS2, TMT1A, TNF, TNFAIP1, TNFAIP3, TNFAIP6, TNFRSF10D, TNNC2, TNNT1, TNS3, TNXB, TOB1, TOB2, TOMM20, TOP1, TOP2A, TP53, TPH2, TPM1, TPM2, TPM4, TPX2, TRADD, TRAF5, TRAF6, TRAM1, TRAP1, TRAPPC10, TRB, TRIM22, TRIM42, TRIO, TRIP10, TRIP6, TRMT1, TRPS1, TSC1, TSPAN2, TSPAN31, TSPAN4, TTC1, TTC31, TTC9, TTR, TUBA4A, TUBB, TUBB2B, TUBGCP4, TUT7, TWSG1, TXN, TXNDC15, TXNIP, TXNRD1, TYMS, UBA6, UBE2D2, UBE2D3, UBE2E3, UBE2H, UBE2J1, UBE2L3, UBE2S, UBE2Z, UBIAD1, UBL5, UBN2, UBR1, UBR2, UBR5, UBR7, UBTF, UCHL1, UCHL3, UCK1, UCP2, UGDH, UGGT2, UGT1A4, UGT8, ULBP2, ULK2, UMOD, UNC119, UNG, UPK1B, URB2, USP1, USP11, USP29, USP4, UTY, VAPA, VASP, VAV1, VAV2, VCAN, VCP, VCPIP1, VCX3A, VEZT, VHL, VIL1, VIM, VLDLR, VPREB3, VPS26B, VPS37A, VPS52, VSIG10, VSTM2B, VTN, VWCE, WASHC4, WBP1L, WDFY1, WDHD1, WDR38, WIPI1, WIPI2, WNT10B, WNT16, WNT4, WNT5B, WNT6, WSB1, XBP1, XDH, XPNPEP1, XPO1, XPO7, XPOT, XPR1, XRCC5, XYLT1, YAP1, YARS1, YBX1, YES1, YIPF5, YRDC, YWHAB, YWHAH, ZBP1, ZBTB8A, ZC3H7B, ZC3H8, ZEB2, ZFP36L2, ZFPL1, ZIC2, ZMIZ1, ZMIZ2, ZMPSTE24, ZMYM2, ZNF143, ZNF185, ZNF226, ZNF250, ZNF273, ZNF324B, ZNF37A, ZNF385D, ZNF451, ZNF473, ZNF548, ZNF623, ZNF721, ZNF789, ZNF808, ZPR1

Column: 1476-4598-12-70-S6.xlsx-c2_all_v3_1_symbols_7ARACNE_FAe-LDHC
Genes (1962): A2ML1, AAAS, AADAC, AASS, ABCA1, ABCA13, ABCB8, ABHD2, ABL1, ACAA2, ACAT1, ACLY, ACMSD, ACOT12, ACOT7, ACP2, ACSL1, ACSL5, ACTA1, ACTA2, ACTC1, ACTG2, ACTL6A, ACTN1, ACTR3, ADA, ADAM10, ADAM12, ADAM15, ADAM8, ADAMTS1, ADAT2, ADCK1, ADD3, ADGRB2, ADGRE2, ADGRG6, ADH6, ADIPOR2, ADM, ADORA2B, ADPRM, ADRB2, AGAP3, AGPS, AGR2, AGTPBP1, AHNAK, AIMP1, AK1, AK3, AKAP13, AKAP3, AKR1B1, AKR1C3, AKT2, ALAD, ALDH1A1, ALDH2, ALDH3A1, ALDH6A1, ALDH9A1, ALG10, ALG5, ALPI, AMMECR1, ANGPTL4, ANK1, ANKH, ANKIB1, ANKRD7, ANKS1B, ANKZF1, ANLN, ANP32E, ANXA1, ANXA3, ANXA4, ANXA8L1, APAF1, APC, APCDD1, APCS, APLP1, APLP2, APOBEC3G, APOD, APOF, APPL2, AQP9, AREG, ARF1, ARHGAP1, ARHGAP24, ARHGAP26, ARHGAP29, ARHGAP44, ARHGAP45, ARHGAP9, ARHGEF2, ARHGEF3, ARHGEF6, ARHGEF7, ARID1A, ARID3B, ARID5B, ARL4C, ARL6IP6, ARMC9, ARNT2, ARPC1B, ARPC5L, ARPP21, ARRB2, ARRDC4, ART5, ARVCF, ASAH2, ASAP1, ASAP3, ASIC2, ATM, ATOH8, ATP11A, ATP2A3, ATP2B1, ATP5F1A, ATP5F1B, ATP5MC1, ATP6AP1, ATP6V0A1, ATP6V0E2, ATP6V1D, ATP6V1E1, ATP6V1G2, ATRN, ATRX, AURKA, AURKB, AUTS2, AXIN2, B3GALNT1, B4GALT5, B4GALT6, BAD, BAG6, BAIAP2, BAMBI, BAP1, BASP1, BAX, BAZ2B, BCAN, BCAR3, BCAT1, BCAT2, BCL2, BCL2L1, BCL3, BCL6, BDKRB1, BDNF, BGLAP, BGN, BHLHE40, BHLHE41, BID, BIN1, BIRC2, BLVRB, BMI1, BMP1, BMP2, BMP2K, BMP6, BMP8B, BMPER, BMPR2, BNC2, BNIP3L, BPTF, BRCA1, BRCA2, BRD2, BRD8, BSPRY, BTG1, BTG2, BTG3, BUB1B, C17orf58, C1QB, C1orf146, C2CD3, C3orf52, C5AR1, CA7, CA8, CABLES1, CACNA1E, CACNA1G, CACNA1H, CAD, CADPS, CALB1, CALB2, CALCA, CALCOCO1, CALM1, CALML3, CAMK2D, CAMK2G, CAMP, CANX, CAPG, CAPN1, CAPN9, CARF, CARMIL3, CASK, CASP1, CASP2, CASP4, CAVIN2, CBL, CBLB, CBX3, CBX5, CCDC170, CCDC185, CCDC85B, CCDC97, CCKBR, CCL11, CCL16, CCL19, CCL2, CCL27, CCN1, CCN2, CCNB1, CCNB2, CCNC, CCND1, CCNI, CCR3, CCT3, CCT5, CD200, CD24, CD247, CD33, CD36, CD38, CD44, CD46, CD53, CD58, CD59, CD70, CD74, CD99, CDC25B, CDC37L1, CDC42, CDC42EP2, CDC45, CDC73, CDCA5, CDCA8, CDH1, CDH11, CDH2, CDH20, CDH6, CDK1, CDK16, CDK18, CDK7, CDK8, CDKAL1, CDKL3, CDKN1A, CDKN2A, CDKN2B, CDKN2C, CDKN3, CEACAM7, CEBPD, CEBPZ, CELF2, CENPA, CENPF, CENPL, CENPP, CENPU, CENPV, CEP135, CEP170B, CEP43, CERK, CERS4, CES4A, CETN2, CFH, CFHR1, CFTR, CGN, CHAC2, CHAF1A, CHD8, CHLSN, CHRM2, CHRNA4, CHST1, CHST11, CHST8, CHSY1, CIAO1, CIB1, CIZ1, CKS1B, CLDN10, CLDN19, CLDN3, CLDN7, CLDND2, CLEC4D, CLGN, CLIC4, CLINT1, CLIP3, CLMP, CLOCK, CLSPN, CLU, CMBL, CMC2, CMPK2, CMTM3, CMTM6, CNN1, CNOT1, CNOT10, CNPY3, CNTROB, COBL, COL10A1, COL13A1, COL1A2, COL2A1, COL4A2, COL4A3, COL4A5, COL5A1, COL5A3, COL6A3, COL8A2, COL9A1, COLGALT2, COMMD3, COPA, COPS3, COX5B, CP, CPE, CPM, CPNE3, CPSF2, CPSF4, CPT1A, CRAT, CREB1, CREB3L4, CREBBP, CRHBP, CRISPLD2, CRKL, CRLF1, CROT, CRYBB3, CRYZ, CSF1, CSF1R, CSF2, CSF2RA, CSF3R, CSNK2A1, CSNK2A2, CSNK2B, CSRP2, CSTA, CTAG2, CTBP1, CTC1, CTHRC1, CTPS1, CTSA, CTSB, CTSD, CTSO, CTSS, CTSZ, CUL1, CUL4B, CX3CR1, CXADR, CXCL1, CXCL10, CXCL11, CXCL12, CXCL2, CXCL8, CXCR5, CYB561D2, CYBB, CYC1, CYCS, CYFIP2, CYP11A1, CYP1A1, CYP1A2, CYP1B1, CYP27A1, CYP2E1, CYP39A1, CYP4V2, CYRIA, CYSTM1, CYTH2, DACT1, DAD1, DAG1, DAP, DBF4, DBX1, DCAF11, DCAF8, DCBLD2, DCTD, DCTN5, DCXR, DDIT3, DDR1, DDX1, DDX18, DECR2, DEDD, DEFB135, DEFB4A, DEGS2, DENND3, DEPDC1, DGAT1, DHCR7, DHPS, DHRS3, DHTKD1, DIDO1, DIMT1, DIPK1A, DKC1, DKK1, DKK3, DLL4, DLX1, DMD, DNAJA1, DNAJB1, DNAJB4, DNAJC1, DNAJC10, DNAJC12, DNAJC21, DNASE2B, DNER, DNM1, DNTT, DPAGT1, DPH2, DPP7, DPT, DRAM1, DRD3, DSC1, DSEL, DSN1, DST, DTL, DTNA, DUSP1, DUSP2, DUSP3, DUSP5, DUSP6, DYNC2LI1, DYNLT1, E2F1, E2F3, ECHDC3, ECI1, ECM2, ECSIT, EED, EEF1A2, EFEMP1, EFNA1, EFNB2, EGF, EGFR, EGR1, EGR3, EHD1, EHF, EID1, EIF1AX, EIF2AK2, EIF3E, EIF3K, EIF4A2, EIF4A3, EIF4E3, EIF4H, EIF6, ELAPOR1, ELF1, ELF4, ELK4, ELOC, ELOVL4, ELOVL6, ELP4, ENPEP, EPAS1, EPB41, EPCAM, EPHX1, EPHX2, EPOR, ERBB2, ERCC2, ERCC3, ERCC6, ERG, ESR2, ETFRF1, ETHE1, ETS2, EVA1C, EVI2A, EXO1, EXOC1, EXOSC5, EXT2, F10, F2, F2R, F2RL1, F2RL2, F5, F8, FABP4, FABP5, FAM110C, FAM131A, FAM217A, FAM228A, FAM50A, FAM81A, FANCA, FANCL, FARS2, FARSA, FAS, FASN, FBXL2, FBXO32, FBXO4, FCER1G, FCER2, FCGR1A, FCMR, FCN3, FEN1, FERMT3, FGF20, FGF23, FGFR2, FGFR4, FGL1, FHOD1, FHOD3, FICD, FKBP9, FLI1, FLNA, FLNB, FLOT1, FLVCR2, FMO2, FMO5, FN1, FNBP4, FNDC3B, FNDC5, FOCAD, FOS, FOSB, FOXA1, FOXJ2, FOXM1, FOXO1, FOXP1, FPR3, FRMD3, FSIP1, FST, FTL, FURIN, FUS, FUT8, FXYD5, FYN, FZD1, FZD4, FZD6, G0S2, G3BP2, GAB1, GABBR2, GABRA3, GADD45A, GAL, GALNT11, GALNT7, GANAB, GAPDH, GAS1, GAS2, GBP1, GBP2, GBP4, GBP5, GC, GCH1, GCHFR, GCNT1, GDF15, GDF9, GEM, GFUS, GGA2, GGH, GGT5, GHRHR, GIMAP5, GIP, GJA4, GJB2, GJB3, GKAP1, GLB1, GLCCI1, GLRX, GLRX3, GLUD1, GM2A, GMFG, GMPPA, GNA11, GNAI1, GNAQ, GNAS, GNB5, GNG12, GNG13, GNG2, GNG4, GNRH1, GOLGA4, GOLGA7, GOLPH3, GOLPH3L, GOLT1B, GPATCH8, GPCPD1, GPR18, GPR83, GPRASP1, GPSM3, GPX1, GPX4, GRAMD2B, GRAP2, GRB14, GRB2, GREB1, GRK1, GRK3, GRK5, GRN, GRP, GRPEL1, GSK3A, GSK3B, GSN, GSTM3, GSTM4, GSTM5, GTF2F1, GTF2I, GTF3C3, GTSF1, GUCY1A1, GUCY1A2, GUSB, GXYLT2, H1-2, H2AC7, H2AC8, H2AZ2, H2BC12, H2BC13, H2BC3, H3-3A, H3-3B, H3-4, H3C10, H3C4, H4C11, HADH, HAL, HAND1, HBA1, HBB, HBEGF, HCAR3, HCFC1R1, HCK, HDAC3, HDAC4, HDGF, HEBP2, HERC4, HES5, HEXB, HGF, HGSNAT, HHEX, HIF1A, HIF1AN, HINT2, HIP1R, HIPK2, HK2, HLA-C, HLA-DOA, HLA-DPB1, HLA-DQB1, HLA-DRB1, HLA-DRB4, HLA-DRB5, HLA-E, HMCES, HMG20B, HMGA1, HMGB1, HMGB2, HMGCS1, HMGCS2, HMMR, HMOX1, HNRNPA0, HNRNPF, HNRNPH2, HNRNPH3, HOMER1, HOPX, HOXA1, HOXA10, HOXA11, HOXB8, HOXC6, HOXC9, HOXD1, HOXD12, HOXD8, HS3ST3B1, HSD17B10, HSD17B6, HSDL2, HSF2BP, HSF5, HSP90AA1, HSPA13, HSPA4, HSPA5, HSPA8, HSPH1, IARS1, ICAM1, ID1, ID3, ID4, IDH1, IDH3A, IER2, IER3, IFI30, IFI44, IFI6, IFIT1, IFIT3, IFIT5, IFITM3, IFNA8, IFNGR1, IFRD2, IFT27, IFT38, IGDCC4, IGF1, IGF2, IGF2BP2, IGFBP1, IGFBP3, IGFBP5, IGFBP7, IK, IKBKG, IKZF1, IL11, IL13RA1, IL1A, IL1B, IL1R1, IL1R2, IL2, IL23A, IL2RA, IL3, IL4R, IL6, IL7R, ILDR2, IMPA1, INPP5K, INS, INTS6, IPPK, IQGAP2, IQUB, IRAK2, IRF2, IRF5, IRF7, IRS1, IRX2, IRX3, IRX5, ISCA1, ISG20, ISLR, ISLR2, ITFG2, ITGA3, ITGA5, ITGA6, ITGA7, ITGAE, ITGAV, ITGB1BP1, ITGB3, ITGB3BP, ITGB4, ITGB5, ITGB6, ITGB7, ITIH2, ITM2C, ITPR1, JAG1, JAK3, JAM3, JARID2, JUN, JUND, KAT2B, KATNIP, KCNA3, KCNAB2, KCNB1, KCNC4, KCNH3, KCNJ3, KCNK5, KCNMB1, KCNMB4, KCNN4, KCNQ3, KCNQ4, KCNS1, KCTD12, KDR, KHK, KIAA0040, KIDINS220, KIF18B, KIF1C, KIF3C, KISS1, KITLG, KLF4, KLF5, KLF6, KLK4, KLK6, KLKB1, KLRB1, KLRD1, KLRK1, KMT2A, KPNA3, KPNB1, KRAS, KRIT1, KRT1, KRT10, KRT14, KRT8, KYAT1, L1CAM, LAMA5, LAMB3, LAMC2, LARP6, LCK, LCN10, LCN2, LDB2, LEFTY1, LENG8, LGALS2, LGALS3, LGR5, LHX9, LIF, LIFR, LIG1, LIG4, LIMCH1, LIN37, LIPA, LMBR1, LMNA, LMNB1, LMO1, LMOD2, LOX, LOXL1, LPIN1, LPL, LPO, LPXN, LRIF1, LRIG1, LRP1, LRP8, LRPPRC, LRRC27, LRRC39, LRRC41, LRRC8D, LRRFIP1, LRRK1, LRRN3, LSG1, LSM10, LSM14A, LSP1, LSS, LTA4H, LTBP2, LUM, LY6E, LY75, LY86, LYPLA1, LYPLAL1, MAF, MAGEA6, MAGOHB, MAGT1, MAN1A2, MAP1LC3B, MAP2K2, MAP2K6, MAP2K7, MAP3K20, MAP4, MAP4K1, MAP4K2, MAP7D2, MAPK1, MAPK11, MAPK12, MAPK14, MAPK3, MAPK7, MAPK8, MAPK8IP1, MAPT, MARCHF3, MARCHF8, MARCKSL1, MARK1, MASP1, MASP2, MAT1A, MAU2, MAVS, MB, MB21D2, MBNL1, MC3R, MCAM, MCCC2, MCM10, MCM2, MCM3, MCM4, MCM5, MCM7, MDM2, MDM4, MEIS1, MELK, MERTK, MEST, METRN, MFN2, MFNG, MIB1, MICAL2, MIF, MIMS2, MINDY2, MIS12, MLPH, MMD, MMD2, MMP1, MMP10, MNAT1, MPHOSPH9, MPST, MPV17L2, MPZL2, MRC1, MRM2, MRPL13, MRPL34, MRPL46, MRPL47, MRPL48, MRPS28, MS4A2, MSC, MSRB1, MSRB3, MT-CO2, MT1A, MT2A, MTARC1, MTFR1, MTMR4, MTOR, MTSS1, MTUS1, MUC1, MUC4, MXD1, MXD4, MXI1, MYBBP1A, MYBL1, MYBL2, MYBPH, MYC, MYDGF, MYH10, MYH14, MYH2, MYL11, MYL2, MYL6B, MYLK, MYO10, MYO1D, MYOD1, MYT1L, N4BP1, N4BP2L1, N4BP2L2, NAA15, NAB2, NAIP, NALCN, NAP1L3, NAPG, NAT1, NAV2, NBN, NCAM1, NCAM2, NCF4, NCK2, NCOA6, NDEL1, NDN, NDRG1, NDUFA1, NDUFA8, NDUFAB1, NDUFB1, NECAB3, NECTIN1, NECTIN3, NEDD4, NEDD8, NEK1, NEK2, NEK7, NELFE, NEMF, NENF, NF1, NFE2L2, NFIB, NFIC, NFIL3, NFKB1, NFKB2, NFKBIA, NFKBIB, NFYA, NFYC, NGEF, NGLY1, NID1, NID2, NINJ2, NIT1, NKD1, NKRF, NKX2-6, NKX3-1, NKX6-2, NLK, NLRC5, NME4, NNMT, NOD2, NOL10, NOL3, NOL4L, NOLC1, NOTUM, NOX4, NPEPL1, NPEPPS, NPM1, NPR3, NPTX1, NR2F1, NR3C1, NR4A1, NRAS, NRCAM, NRG1, NRP1, NRP2, NSD2, NSDHL, NT5E, NTN1, NTRK3, NUAK1, NUCB2, NUDT11, NUP107, NUP210, NUP37, NUP62, NXN, NXPH4, OAS1, OASL, OAT, OCLN, OLFM1, OLFM4, OR10J5, OR4C6, OR4N2, ORC6, ORM2, OSGEPL1, OSGIN1, OSMR, OSTM1, OTX1, OXCT2, P4HA2, PABPC4, PABPN1, PACC1, PACS1, PALLD, PAM, PAM16, PANK2, PAPSS2, PARM1, PATJ, PATL2, PAWR, PAX6, PAX8, PC, PCDH17, PCDHGB5, PCDHGB7, PCIF1, PCLAF, PCNA, PCNT, PCOLCE, PCSK5, PDCD6, PDCL, PDE1B, PDE3A, PDE3B, PDE4C, PDE4D, PDE6H, PDGFA, PDGFD, PDK1, PDK4, PDLIM5, PDPN, PDSS1, PDX1, PEG10, PEX3, PEX5, PEX7, PFAS, PFKM, PFKP, PGAP6, PGLS, PGM3, PGS1, PHACTR2, PHF11, PHKB, PHKG2, PHLPP1, PHYH, PHYHD1, PI3, PIAS1, PIAS4, PICALM, PIERCE1, PIGQ, PIK3CB, PIK3R1, PIK3R3, PIK3R5, PIP, PIP4K2C, PIP5K1A, PIP5K1C, PIPOX, PITPNC1, PKIA, PKLR, PKMYT1, PLA1A, PLA2G12A, PLA2G1B, PLA2G2F, PLA2G4A, PLA2G7, PLAAT4, PLAAT5, PLAT, PLAU, PLAUR, PLCB4, PLCG1, PLCG2, PLEC, PLEKHA4, PLEKHB2, PLEKHG3, PLEKHM2, PLOD2, PLP2, PLPP3, PLXNB3, PLXNC1, PMM1, PNP, PNPT1, POFUT2, POLD2, POLE2, POLR2D, POLR2F, POLR2J, POLR2K, POLR3D, POLR3F, POM121, PON1, POP1, POP5, POPDC3, POU1F1, POU4F1, PPARGC1A, PPDPF, PPFIA1, PPFIBP2, PPID, PPM1L, PPP1R12A, PPP1R15A, PPP1R15B, PPP1R16B, PPP1R1B, PPP2R1A, PPP2R1B, PPP2R5A, PPP2R5E, PPP3CB, PPWD1, PRB1, PRDM2, PRDX1, PRDX4, PRIM2, PRKAA2, PRKAB1, PRKAB2, PRKACA, PRKACB, PRKAR2B, PRKCA, PRKCI, PRKD3, PRMT5, PROCR, PRODH2, PRR3, PRRG2, PRSS23, PRSS50, PRSS54, PRTN3, PSEN1, PSMA2, PSMA5, PSMA6, PSMA7, PSMB1, PSMB4, PSMB6, PSMB7, PSMB9, PSMC2, PSMC4, PSMC5, PSMD10, PSMD11, PSMD12, PSMD13, PSMD2, PSMD3, PSMD5, PSMD7, PSMD8, PSMD9, PSME1, PSME2, PTCH1, PTEN, PTGER1, PTGER3, PTGER4, PTGES, PTGES3, PTGIS, PTH2, PTK2, PTK2B, PTK6, PTMA, PTPA, PTPN6, PTPN7, PTPN9, PTPRM, PTPRZ1, PTRHD1, PTTG1, PUM2, PVALB, PXK, PXN, PYGL, QPCT, QPRT, QTRT2, R3HDM1, RAB11A, RAB11FIP1, RAB14, RAB25, RAB29, RAB34, RAB3A, RAB6B, RABEP1, RABGAP1L, RABGGTB, RAC1, RACGAP1, RAD51, RAD54L, RADX, RALB, RALBP1, RAMP1, RAMP2, RAMP3, RAP1GAP, RAP1GDS1, RAP2C, RAPGEF1, RAPGEF3, RASA1, RASSF7, RB1, RBBP6, RBBP8, RBFOX2, RBL1, RBM26, RBM8A, RBP7, RBPMS, RBX1, RCC1, RCN1, RCOR3, RDH12, RECQL, RELA, RERE, REV1, RFC2, RFC4, RFC5, RFLNB, RGL1, RGS1, RGS12, RGS14, RGS5, RHOB, RHOC, RHOQ, RHOU, RIC8A, RICTOR, RIN2, RIPK4, RNASE1, RNASE4, RNF11, RNF126, RNF182, RNF213, RNF4, RNGTT, ROR1, RPA2, RPAP2, RPF2, RPIA, RPL17, RPL18, RPL18A, RPL21, RPL22, RPL26, RPL26L1, RPL3, RPL37, RPL6, RPL7, RPL7A, RPL9, RPN2, RPS10, RPS17, RPS25, RPS27A, RPS4X, RPS4Y1, RPS5, RPS6, RPS6KC1, RPS7, RRM1, RRM2, RSBN1, RSF1, RSL1D1, RTL5, RTN4, RUVBL2, RYBP, S100A11, S100A13, S100A16, S100A6, S100A9, S100B, S100P, S1PR3, S1PR5, SAMD4A, SAP18, SAP30, SAR1A, SAT1, SATB1, SBSPON, SCAMP3, SCAND1, SCARF2, SCEL, SCGN, SCRIB, SCYL3, SDC4, SDF2L1, SDHAF3, SEC14L2, SEC14L4, SEC31A, SEC31B, SEC62, SECTM1, SELENBP1, SELENOP, SELPLG, SEMA3B, SEMA3C, SEMA4F, SEMA6B, SEMG1, SENP6, SEPTIN7, SERF2, SERINC1, SERPINA1, SERPINB2, SERPIND1, SERPINE1, SERPINE2, SESN1, SESTD1, SETD2, SF3A3, SFMBT2, SFN, SFRP1, SFRP2, SFRP4, SGCE, SGK1, SH2D3C, SHC2, SHC3, SHFL, SIDT2, SIN3B, SIT1, SIX3, SKA2, SLA, SLAMF1, SLAMF6, SLC10A3, SLC15A1, SLC15A3, SLC16A1, SLC17A7, SLC1A5, SLC22A5, SLC23A2, SLC24A3, SLC25A12, SLC25A17, SLC25A20, SLC25A23, SLC25A24, SLC25A31, SLC25A37, SLC25A4, SLC25A6, SLC26A2, SLC26A3, SLC26A9, SLC2A14, SLC2A3, SLC32A1, SLC35C1, SLC35D2, SLC35F2, SLC37A4, SLC38A2, SLC38A7, SLC39A10, SLC39A6, SLC3A2, SLC44A2, SLC44A3, SLC4A1, SLC50A1, SLC7A5, SLC7A6, SLCO3A1, SLIRP, SLIT3, SLITRK2, SLK, SLPI, SMAP1, SMARCA2, SMARCC1, SMARCE1, SMC1A, SMCR8, SMG1, SMG6, SMIM13, SMPDL3A, SMS, SMTNL2, SNAI2, SNRNP70, SNRPA1, SNRPB, SNRPF, SNRPG, SNX2, SOAT1, SOCS5, SOCS6, SOCS7, SOD2, SORD, SOS1, SOWAHC, SOX10, SOX4, SOX8, SOX9, SP1, SP110, SP3, SPAG16, SPARC, SPCS1, SPDEF, SPEF1, SPG21, SPIB, SPOCK2, SPP1, SPR, SPRR2A, SPRR2G, SPRY1, SPTBN1, SPTBN4, SQLE, SRCAP, SRD5A1, SRPRA, SRSF11, SRSF4, SRSF5, SSB, SSBP3, SSTR2, SSTR5, ST6GAL1, STARD10, STARD5, STAT1, STAT4, STAT5B, STC2, STIM1, STK17B, STK36, STK38L, STK39, STOM, STOX2, STRA6, STX11, STX3, SULF1, SUOX, SUPT16H, SUPV3L1, SURF2, SURF6, SUZ12, SYNE1, SYNGR1, SYNJ1, SYP, TACR3, TAF1, TAF15, TAF1D, TAF4B, TAL1, TAOK1, TARDBP, TBC1D1, TBC1D32, TBC1D7, TBC1D9, TBC1D9B, TBCB, TBCE, TBL1XR1, TBP, TBX2, TBX21, TBX5, TBXA2R, TCF20, TEKTIP1, TENT2, TENT4A, TENT5A, TENT5C, TERF1, TESC, TESPA1, TFAP2A, TFPI, TFR2, TGFA, TGFB1, TGFB2, TGM2, TH, THAP2, THBS1, THBS3, THBS4, THOC3, TIAM1, TIGAR, TIMELESS, TIMP2, TIMP3, TIPIN, TJP1, TK1, TK2, TLE1, TLN1, TM7SF2, TMA7, TMBIM4, TMEM107, TMEM108, TMEM123, TMEM176B, TMEM205, TMEM38B, TMEM50B, TMEM52B, TMEM54, TMPO, TMT1A, TNFAIP2, TNFAIP3, TNFRSF10D, TNFRSF17, TNFRSF1B, TNFRSF21, TNFRSF4, TNFRSF8, TNFSF10, TNNC1, TNNI3, TOB1, TOP1, TOP2A, TOP2B, TOPBP1, TOR1AIP1, TOR1AIP2, TOX, TOX3, TP53, TP53BP1, TP53I3, TP53INP1, TP53RK, TPD52, TPI1, TPM1, TPM2, TPO, TPP2, TPRA1, TPX2, TRAF2, TRAF5, TRAK1, TRAPPC9, TRHR, TRIB2, TRIM2, TRIM7, TRIO, TRIP12, TRMT9B, TRUB1, TSC22D2, TSC22D3, TSPAN13, TSPAN15, TTC3, TTF2, TTK, TTLL4, TUBA4A, TUBB2A, TUBB4B, TUBGCP5, TUFT1, TULP3, TWIST1, TYMS, TYRO3, UBA2, UBA6, UBE2D2, UBE2G2, UBE2T, UBE2V2, UBE3B, UBR4, UCHL3, UGT1A1, UGT1A3, UGT1A9, UGT2B10, UGT2B15, ULK1, UNG, UPF1, UPF2, UPP1, UPRT, USP1, USP18, USP46, USP47, USP7, UTP23, UVRAG, VAMP3, VAV2, VCAM1, VCAN, VDAC1, VEGFA, VEGFC, VNN1, VPS37D, VPS4A, VWF, WDR89, WFDC2, WNT11, WNT5B, WWC1, WWP1, XAF1, XCR1, XIAP, XK, XPO1, XRCC1, YIPF1, YPEL5, YWHAB, YWHAE, YWHAQ, YWHAZ, ZAP70, ZBED4, ZBTB10, ZBTB16, ZBTB17, ZBTB35, ZBTB38, ZBTB43, ZC3H14, ZC3HC1, ZCCHC10, ZCCHC3, ZDHHC11, ZEB2, ZFAND6, ZFP1, ZFYVE27, ZKSCAN1, ZMYM2, ZMYND11, ZNF124, ZNF160, ZNF222, ZNF24, ZNF267, ZNF415, ZNF467, ZNF560, ZNF608, ZNF623, ZNHIT3, ZPBP
